Paper: PMC12312790
Gene lists read by software from the paper's tables and supplementary files (Rummagene). Names were converted to human gene symbols, whatever the organism studied; row order is not kept.

Column: 2590-7379-bio-45-02-7220.nxml-Cuadro_3-Gen
Genes (19): AXL BMPR1B CXCL8 DGKK DUOX1 EPHA2 ERCC6L2 GSTP1 IL10 IL17F IL6 KIT LTA MEAK7 MTOR NCOA7 SOD3 TLR4 TNF
